Source: Rummagene, which extracts columns of genes from supplementary tables. Genes are given as human symbols even where the study used another organism, and not in the table's order.

Genes (7): TSLP, IL13, IL6, IL15, CCL17, IL31, PTGS2
Column: 41598_2024_62828_MOESM1_ESM.docx-0-Gene

Paper: PMC11150456
